Paper: PMC9558684
Source: Rummagene, which extracts columns of genes from supplementary tables. Genes are given as human symbols even where the study used another organism, and not in the table's order.

Column: CAC2-42-987-s001.docx-0-Gene
Caption: 2000 (Invitrogen). The sequences of shPLEK2, siPLEK2 and sic‐Myc are listed in Supplementary Table **S1**  Supporting Information  Click here for additional data file
Genes (10): EIF4E, PCK2, CCNB1, CCND2, CDK4, SLC1A5, GAPDH, PLEK2, VEGFA, LDHA

Column: CAC2-42-987-s001.docx-1-Gene_symbol
Caption: 2000 (Invitrogen). The sequences of shPLEK2, siPLEK2 and sic‐Myc are listed in Supplementary Table **S1**  Supporting Information  Click here for additional data file
Genes (5): APOBEC3A_B, PLEK2, GAGE12F, GAGE7, GAGE8
